Paper: PMC6854708 (part 16 of 17)
Source: Rummagene, which extracts columns of genes from supplementary tables. Genes are given as human symbols even where the study used another organism, and not in the table's order.

Column: 12920_2019_586_MOESM8_ESM.xlsx-gene_by_patient-Unnamed_1270
Caption: different sizes of differentially expressed genes for different patients (Fig. 4a and Additional file **8**)  Additional file 8: Table S7. IDASeq analysis
Genes (6): ZNF814, RND1, MOCS2, TMEM61, CD72, PXMP4

Column: 12920_2019_586_MOESM8_ESM.xlsx-gene_by_patient-Unnamed_1271
Caption: different sizes of differentially expressed genes for different patients (Fig. 4a and Additional file **8**)  Additional file 8: Table S7. IDASeq analysis
Genes (6): HPS4, VASH1, EPN3, GNAZ, TMEM132D, TRIM2

Column: 12920_2019_586_MOESM8_ESM.xlsx-gene_by_patient-Unnamed_1272
Caption: different sizes of differentially expressed genes for different patients (Fig. 4a and Additional file **8**)  Additional file 8: Table S7. IDASeq analysis
Genes (6): CPNE4, DGAT2L6, GSDMD, ABCC1, MLLT1, KAT14

Column: 12920_2019_586_MOESM8_ESM.xlsx-gene_by_patient-Unnamed_1273
Caption: different sizes of differentially expressed genes for different patients (Fig. 4a and Additional file **8**)  Additional file 8: Table S7. IDASeq analysis
Genes (6): SLC25A3, ABCC8, H2BC12, ID3, PRDX6, CENPF

Column: 12920_2019_586_MOESM8_ESM.xlsx-gene_by_patient-Unnamed_1274
Caption: different sizes of differentially expressed genes for different patients (Fig. 4a and Additional file **8**)  Additional file 8: Table S7. IDASeq analysis
Genes (5): LTA4H, TCTN1, ALDH6A1, KANK1, CTDSP1

Column: 12920_2019_586_MOESM8_ESM.xlsx-gene_by_patient-Unnamed_1275
Caption: different sizes of differentially expressed genes for different patients (Fig. 4a and Additional file **8**)  Additional file 8: Table S7. IDASeq analysis
Genes (5): GHRHR, CFAP251, BRPF1, NAA20, BMAL1

Column: 12920_2019_586_MOESM8_ESM.xlsx-gene_by_patient-Unnamed_1276
Caption: different sizes of differentially expressed genes for different patients (Fig. 4a and Additional file **8**)  Additional file 8: Table S7. IDASeq analysis
Genes (5): MIIP, MASP1, LRRC45, PRODH, DNAJC6

Column: 12920_2019_586_MOESM8_ESM.xlsx-gene_by_patient-Unnamed_1277
Caption: different sizes of differentially expressed genes for different patients (Fig. 4a and Additional file **8**)  Additional file 8: Table S7. IDASeq analysis
Genes (6): UQCRQ, ABCC10, NLGN2, INVS, SDCBP2, SCPEP1

Column: 12920_2019_586_MOESM8_ESM.xlsx-gene_by_patient-Unnamed_1278
Caption: different sizes of differentially expressed genes for different patients (Fig. 4a and Additional file **8**)  Additional file 8: Table S7. IDASeq analysis
Genes (6): EGFR, OLFML1, VPS37B, TSPAN15, STEAP1B, PDGFC

Column: 12920_2019_586_MOESM8_ESM.xlsx-gene_by_patient-Unnamed_1279
Caption: different sizes of differentially expressed genes for different patients (Fig. 4a and Additional file **8**)  Additional file 8: Table S7. IDASeq analysis
Genes (5): PARP3, SH3BP4, TMEM267, POGLUT2, ZNF808

Column: 12920_2019_586_MOESM8_ESM.xlsx-gene_by_patient-Unnamed_1280
Caption: different sizes of differentially expressed genes for different patients (Fig. 4a and Additional file **8**)  Additional file 8: Table S7. IDASeq analysis
Genes (6): CLBA1, BAIAP2L1, MSRB3, PCYT1B, ICAM1, MT1X

Column: 12920_2019_586_MOESM8_ESM.xlsx-gene_by_patient-Unnamed_1281
Caption: different sizes of differentially expressed genes for different patients (Fig. 4a and Additional file **8**)  Additional file 8: Table S7. IDASeq analysis
Genes (6): ARL4A, ALOX15B, EYA4, HAS2, NR3C2, DSTYK

Column: 12920_2019_586_MOESM8_ESM.xlsx-gene_by_patient-Unnamed_1282
Caption: different sizes of differentially expressed genes for different patients (Fig. 4a and Additional file **8**)  Additional file 8: Table S7. IDASeq analysis
Genes (5): CCNJL, UBA6, FDX1, LGI4, TUBB4A

Column: 12920_2019_586_MOESM8_ESM.xlsx-gene_by_patient-Unnamed_1283
Caption: different sizes of differentially expressed genes for different patients (Fig. 4a and Additional file **8**)  Additional file 8: Table S7. IDASeq analysis
Genes (5): RTN1, PRDX1, ZNF594, CACNB1, ALOX15B

Column: 12920_2019_586_MOESM8_ESM.xlsx-gene_by_patient-Unnamed_1284
Caption: different sizes of differentially expressed genes for different patients (Fig. 4a and Additional file **8**)  Additional file 8: Table S7. IDASeq analysis
Genes (6): ACTN2, FYN, UPP2, BCL9, GPR65, PCID2

Column: 12920_2019_586_MOESM8_ESM.xlsx-gene_by_patient-Unnamed_1285
Caption: different sizes of differentially expressed genes for different patients (Fig. 4a and Additional file **8**)  Additional file 8: Table S7. IDASeq analysis
Genes (6): NLRP11, BMAL1, WDR20, CIAO2A, FANCI, ELOVL6

Column: 12920_2019_586_MOESM8_ESM.xlsx-gene_by_patient-Unnamed_1286
Caption: different sizes of differentially expressed genes for different patients (Fig. 4a and Additional file **8**)  Additional file 8: Table S7. IDASeq analysis
Genes (6): ACVR1C, MNT, SULT1A1, TBX18, PRKG2, NGLY1

Column: 12920_2019_586_MOESM8_ESM.xlsx-gene_by_patient-Unnamed_1287
Caption: different sizes of differentially expressed genes for different patients (Fig. 4a and Additional file **8**)  Additional file 8: Table S7. IDASeq analysis
Genes (6): TYMS, TST, IGBP1, SLC2A6, CXCR2, PRPF40B

Column: 12920_2019_586_MOESM8_ESM.xlsx-gene_by_patient-Unnamed_1288
Caption: different sizes of differentially expressed genes for different patients (Fig. 4a and Additional file **8**)  Additional file 8: Table S7. IDASeq analysis
Genes (6): GPN3, ACOT11, CFAP52, UGCG, SLC25A13, EZR

Column: 12920_2019_586_MOESM8_ESM.xlsx-gene_by_patient-Unnamed_1289
Caption: different sizes of differentially expressed genes for different patients (Fig. 4a and Additional file **8**)  Additional file 8: Table S7. IDASeq analysis
Genes (6): RABEPK, C5orf22, BOK, GALNT7, CFAP20DC, TEF

Column: 12920_2019_586_MOESM8_ESM.xlsx-gene_by_patient-Unnamed_1290
Caption: different sizes of differentially expressed genes for different patients (Fig. 4a and Additional file **8**)  Additional file 8: Table S7. IDASeq analysis
Genes (6): STYXL1, SLC39A4, CMTM3, CATSPERB, LYVE1, C8orf34

Column: 12920_2019_586_MOESM8_ESM.xlsx-gene_by_patient-Unnamed_1291
Caption: different sizes of differentially expressed genes for different patients (Fig. 4a and Additional file **8**)  Additional file 8: Table S7. IDASeq analysis
Genes (6): COX6A2, GYG2, TBX2, PKIG, ZNF773, GRM4

Column: 12920_2019_586_MOESM8_ESM.xlsx-gene_by_patient-Unnamed_1292
Caption: different sizes of differentially expressed genes for different patients (Fig. 4a and Additional file **8**)  Additional file 8: Table S7. IDASeq analysis
Genes (6): NMUR1, ARMC1, NARS1, DNM2, ATP6V1H, JMJD6

Column: 12920_2019_586_MOESM8_ESM.xlsx-gene_by_patient-Unnamed_1293
Caption: different sizes of differentially expressed genes for different patients (Fig. 4a and Additional file **8**)  Additional file 8: Table S7. IDASeq analysis
Genes (6): HELLS, MAB21L2, KCNC2, MGMT, PRKD2, ZNF516

Column: 12920_2019_586_MOESM8_ESM.xlsx-gene_by_patient-Unnamed_1294
Caption: different sizes of differentially expressed genes for different patients (Fig. 4a and Additional file **8**)  Additional file 8: Table S7. IDASeq analysis
Genes (6): GLE1, PLXNC1, PAGE2, SLC66A2, TEAD1, CLDN18

Column: 12920_2019_586_MOESM8_ESM.xlsx-gene_by_patient-Unnamed_1295
Caption: different sizes of differentially expressed genes for different patients (Fig. 4a and Additional file **8**)  Additional file 8: Table S7. IDASeq analysis
Genes (6): ATP5PF, WDR54, ZNF841, ARRB2, ITGA7, TBC1D32

Column: 12920_2019_586_MOESM8_ESM.xlsx-gene_by_patient-Unnamed_1296
Caption: different sizes of differentially expressed genes for different patients (Fig. 4a and Additional file **8**)  Additional file 8: Table S7. IDASeq analysis
Genes (6): PDK4, MAPDA, ERV3-1, ATP1B1, MTMR8, AMPD2

Column: 12920_2019_586_MOESM8_ESM.xlsx-gene_by_patient-Unnamed_1297
Caption: different sizes of differentially expressed genes for different patients (Fig. 4a and Additional file **8**)  Additional file 8: Table S7. IDASeq analysis
Genes (6): PTX3, PI4KA, PDIA5, DHRS7, ERGIC1, NEDD9

Column: 12920_2019_586_MOESM8_ESM.xlsx-gene_by_patient-Unnamed_1298
Caption: different sizes of differentially expressed genes for different patients (Fig. 4a and Additional file **8**)  Additional file 8: Table S7. IDASeq analysis
Genes (6): CDH23, FCRL5, PTBP3, SLC19A1, NELFA, CLDN3

Column: 12920_2019_586_MOESM8_ESM.xlsx-gene_by_patient-Unnamed_1299
Caption: different sizes of differentially expressed genes for different patients (Fig. 4a and Additional file **8**)  Additional file 8: Table S7. IDASeq analysis
Genes (6): ANTXR2, STXBP6, OTOG, GSPT2, TXNRD2, NR6A1

Column: 12920_2019_586_MOESM8_ESM.xlsx-gene_by_patient-Unnamed_1300
Caption: different sizes of differentially expressed genes for different patients (Fig. 4a and Additional file **8**)  Additional file 8: Table S7. IDASeq analysis
Genes (6): PRKACA, PNKD, GIMAP5, FERMT3, MNS1, MUC15

Column: 12920_2019_586_MOESM8_ESM.xlsx-gene_by_patient-Unnamed_1301
Caption: different sizes of differentially expressed genes for different patients (Fig. 4a and Additional file **8**)  Additional file 8: Table S7. IDASeq analysis
Genes (6): SLC10A5, ARF1, GSTT2, PNKP, MAGI2, TRIM59

Column: 12920_2019_586_MOESM8_ESM.xlsx-gene_by_patient-Unnamed_1302
Caption: different sizes of differentially expressed genes for different patients (Fig. 4a and Additional file **8**)  Additional file 8: Table S7. IDASeq analysis
Genes (6): TTBK1, KIF11, WWOX, BICD1, TDRD10, SCAMP1

Column: 12920_2019_586_MOESM8_ESM.xlsx-gene_by_patient-Unnamed_1303
Caption: different sizes of differentially expressed genes for different patients (Fig. 4a and Additional file **8**)  Additional file 8: Table S7. IDASeq analysis
Genes (6): CD4, ABCA1, FOSB, SELENON, BSN, PLOD1

Column: 12920_2019_586_MOESM8_ESM.xlsx-gene_by_patient-Unnamed_1304
Caption: different sizes of differentially expressed genes for different patients (Fig. 4a and Additional file **8**)  Additional file 8: Table S7. IDASeq analysis
Genes (6): PARPBP, SAPCD2, PLIN5, ITM2A, SULT1A2, CPEB2

Column: 12920_2019_586_MOESM8_ESM.xlsx-gene_by_patient-Unnamed_1305
Caption: different sizes of differentially expressed genes for different patients (Fig. 4a and Additional file **8**)  Additional file 8: Table S7. IDASeq analysis
Genes (6): EEF1A2, MEF2D, CCNYL1, MAP3K3, RPL22L1, SORD

Column: 12920_2019_586_MOESM8_ESM.xlsx-gene_by_patient-Unnamed_1306
Caption: different sizes of differentially expressed genes for different patients (Fig. 4a and Additional file **8**)  Additional file 8: Table S7. IDASeq analysis
Genes (6): DDA1, AMFR, ARRDC1, TMEM123, MTUS2, WDR6

Column: 12920_2019_586_MOESM8_ESM.xlsx-gene_by_patient-Unnamed_1307
Caption: different sizes of differentially expressed genes for different patients (Fig. 4a and Additional file **8**)  Additional file 8: Table S7. IDASeq analysis
Genes (6): FCER1A, MYH11, SH3BGRL, SLC26A11, ARRB1, DPY19L3

Column: 12920_2019_586_MOESM8_ESM.xlsx-gene_by_patient-Unnamed_1308
Caption: different sizes of differentially expressed genes for different patients (Fig. 4a and Additional file **8**)  Additional file 8: Table S7. IDASeq analysis
Genes (5): RORA, MOGAT1, TNIP1, ARMCX4, GSTP1

Column: 12920_2019_586_MOESM8_ESM.xlsx-gene_by_patient-Unnamed_1309
Caption: different sizes of differentially expressed genes for different patients (Fig. 4a and Additional file **8**)  Additional file 8: Table S7. IDASeq analysis
Genes (6): DCTN5, ENTPD1, SIGLEC10, JAG2, IFFO2, AGT

Column: 12920_2019_586_MOESM8_ESM.xlsx-gene_by_patient-Unnamed_1310
Caption: different sizes of differentially expressed genes for different patients (Fig. 4a and Additional file **8**)  Additional file 8: Table S7. IDASeq analysis
Genes (6): ATP9A, GYPC, OPA1, GDE1, PROCR, PGAP1

Column: 12920_2019_586_MOESM8_ESM.xlsx-gene_by_patient-Unnamed_1311
Caption: different sizes of differentially expressed genes for different patients (Fig. 4a and Additional file **8**)  Additional file 8: Table S7. IDASeq analysis
Genes (6): CCNB1, TMEM67, ATRNL1, SMIM20, PTPRS, RRM2B

Column: 12920_2019_586_MOESM8_ESM.xlsx-gene_by_patient-Unnamed_1312
Caption: different sizes of differentially expressed genes for different patients (Fig. 4a and Additional file **8**)  Additional file 8: Table S7. IDASeq analysis
Genes (6): PDE1A, SLC4A11, CENPX, LILRA6, COASY, LY96

Column: 12920_2019_586_MOESM8_ESM.xlsx-gene_by_patient-Unnamed_1313
Caption: different sizes of differentially expressed genes for different patients (Fig. 4a and Additional file **8**)  Additional file 8: Table S7. IDASeq analysis
Genes (6): RGN, CORO2A, ZFHX4, SGMS2, MRPS28, PUS3

Column: 12920_2019_586_MOESM8_ESM.xlsx-gene_by_patient-Unnamed_1314
Caption: different sizes of differentially expressed genes for different patients (Fig. 4a and Additional file **8**)  Additional file 8: Table S7. IDASeq analysis
Genes (6): PRRX1, XKR9, NDUFS2, KLHDC10, LRCH3, P3H3

Column: 12920_2019_586_MOESM8_ESM.xlsx-gene_by_patient-Unnamed_1315
Caption: different sizes of differentially expressed genes for different patients (Fig. 4a and Additional file **8**)  Additional file 8: Table S7. IDASeq analysis
Genes (6): IL11, ZNF83, ST6GALNAC1, ASXL3, ASPHD2, PIP5K1A

Column: 12920_2019_586_MOESM8_ESM.xlsx-gene_by_patient-Unnamed_1316
Caption: different sizes of differentially expressed genes for different patients (Fig. 4a and Additional file **8**)  Additional file 8: Table S7. IDASeq analysis
Genes (6): SNCAIP, MSR1, FBXO5, ZNF189, LMNTD2, FADS6

Column: 12920_2019_586_MOESM8_ESM.xlsx-gene_by_patient-Unnamed_1317
Caption: different sizes of differentially expressed genes for different patients (Fig. 4a and Additional file **8**)  Additional file 8: Table S7. IDASeq analysis
Genes (6): LRRC1, EIF2AK3, DOCK8, FBXO31, EBF4, BAZ2B

Column: 12920_2019_586_MOESM8_ESM.xlsx-gene_by_patient-Unnamed_1318
Caption: different sizes of differentially expressed genes for different patients (Fig. 4a and Additional file **8**)  Additional file 8: Table S7. IDASeq analysis
Genes (5): TVP23C, FRMPD1, MCM7, AZGP1, PROKR1

Column: 12920_2019_586_MOESM8_ESM.xlsx-gene_by_patient-Unnamed_1319
Caption: different sizes of differentially expressed genes for different patients (Fig. 4a and Additional file **8**)  Additional file 8: Table S7. IDASeq analysis
Genes (6): CTSD, MCTP1, NT5C, CADM4, MINPP1, ZMYND12

Column: 12920_2019_586_MOESM8_ESM.xlsx-gene_by_patient-Unnamed_1320
Caption: different sizes of differentially expressed genes for different patients (Fig. 4a and Additional file **8**)  Additional file 8: Table S7. IDASeq analysis
Genes (6): SLC28A2, COPE, FAM107A, ATF4, CPT2, RNF113B

Column: 12920_2019_586_MOESM8_ESM.xlsx-gene_by_patient-Unnamed_1321
Caption: different sizes of differentially expressed genes for different patients (Fig. 4a and Additional file **8**)  Additional file 8: Table S7. IDASeq analysis
Genes (6): CYP26C1, UCHL3, HDAC8, IFIT2, FLRT3, HLTF

Column: 12920_2019_586_MOESM8_ESM.xlsx-gene_by_patient-Unnamed_1322
Caption: different sizes of differentially expressed genes for different patients (Fig. 4a and Additional file **8**)  Additional file 8: Table S7. IDASeq analysis
Genes (6): SLC2A2, CLDN1, MTMR10, ZFPM2, NECTIN4, CCDC174

Column: 12920_2019_586_MOESM8_ESM.xlsx-gene_by_patient-Unnamed_1323
Caption: different sizes of differentially expressed genes for different patients (Fig. 4a and Additional file **8**)  Additional file 8: Table S7. IDASeq analysis
Genes (6): ZNF267, PDE11A, SLC49A3, LARP4B, SRP14, MRFAP1

Column: 12920_2019_586_MOESM8_ESM.xlsx-gene_by_patient-Unnamed_1324
Caption: different sizes of differentially expressed genes for different patients (Fig. 4a and Additional file **8**)  Additional file 8: Table S7. IDASeq analysis
Genes (6): SLC51B, SLC41A1, CALCOCO2, SMAGP, LRRK2, ZNF274

Column: 12920_2019_586_MOESM8_ESM.xlsx-gene_by_patient-Unnamed_1325
Caption: different sizes of differentially expressed genes for different patients (Fig. 4a and Additional file **8**)  Additional file 8: Table S7. IDASeq analysis
Genes (6): ST13, GTF3C4, CHRD, ANKRD13D, MAP4K5, PEX11B

Column: 12920_2019_586_MOESM8_ESM.xlsx-gene_by_patient-Unnamed_1326
Caption: different sizes of differentially expressed genes for different patients (Fig. 4a and Additional file **8**)  Additional file 8: Table S7. IDASeq analysis
Genes (6): TRUB1, SPTB, DNAH3, ZNF304, SDHB, ADPGK

Column: 12920_2019_586_MOESM8_ESM.xlsx-gene_by_patient-Unnamed_1327
Caption: different sizes of differentially expressed genes for different patients (Fig. 4a and Additional file **8**)  Additional file 8: Table S7. IDASeq analysis
Genes (6): TWSG1, GRAMD1C, TBX2, HMX3, SARDH, NRCAM

Column: 12920_2019_586_MOESM8_ESM.xlsx-gene_by_patient-Unnamed_1328
Caption: different sizes of differentially expressed genes for different patients (Fig. 4a and Additional file **8**)  Additional file 8: Table S7. IDASeq analysis
Genes (6): BSPRY, FASTK, MED15, KCNJ3, MRGPRX4, NKPD1

Column: 12920_2019_586_MOESM8_ESM.xlsx-gene_by_patient-Unnamed_1329
Caption: different sizes of differentially expressed genes for different patients (Fig. 4a and Additional file **8**)  Additional file 8: Table S7. IDASeq analysis
Genes (6): MMP13, VILL, TJP2, ITPK1, FGF17, ABI3

Column: 12920_2019_586_MOESM8_ESM.xlsx-gene_by_patient-Unnamed_1330
Caption: different sizes of differentially expressed genes for different patients (Fig. 4a and Additional file **8**)  Additional file 8: Table S7. IDASeq analysis
Genes (5): HOXB7, COL8A1, HDGFL2, RGS2, SLC41A3

Column: 12920_2019_586_MOESM8_ESM.xlsx-gene_by_patient-Unnamed_1331
Caption: different sizes of differentially expressed genes for different patients (Fig. 4a and Additional file **8**)  Additional file 8: Table S7. IDASeq analysis
Genes (6): CCNJ, TRIB3, IL6R, CEBPG, GOLGA2, ALS2

Column: 12920_2019_586_MOESM8_ESM.xlsx-gene_by_patient-Unnamed_1332
Caption: different sizes of differentially expressed genes for different patients (Fig. 4a and Additional file **8**)  Additional file 8: Table S7. IDASeq analysis
Genes (5): PAQR6, SMAD6, TCIM, ANO2, ITIH2

Column: 12920_2019_586_MOESM8_ESM.xlsx-gene_by_patient-Unnamed_1333
Caption: different sizes of differentially expressed genes for different patients (Fig. 4a and Additional file **8**)  Additional file 8: Table S7. IDASeq analysis
Genes (6): TMEM150C, SNCA, UMAD1, TRIM54, MCM3, CSF1

Column: 12920_2019_586_MOESM8_ESM.xlsx-gene_by_patient-Unnamed_1334
Caption: different sizes of differentially expressed genes for different patients (Fig. 4a and Additional file **8**)  Additional file 8: Table S7. IDASeq analysis
Genes (5): PSRC1, RHBG, EMC4, NDUFAF1, IL27RA

Column: 12920_2019_586_MOESM8_ESM.xlsx-gene_by_patient-Unnamed_1335
Caption: different sizes of differentially expressed genes for different patients (Fig. 4a and Additional file **8**)  Additional file 8: Table S7. IDASeq analysis
Genes (6): FAM110B, MAGOHB, CACTIN, UCN3, NAGK, NPSR1

Column: 12920_2019_586_MOESM8_ESM.xlsx-gene_by_patient-Unnamed_1336
Caption: different sizes of differentially expressed genes for different patients (Fig. 4a and Additional file **8**)  Additional file 8: Table S7. IDASeq analysis
Genes (6): FBLN7, YWHAH, SNTB1, TMEM52, CBARP, BEX5

Column: 12920_2019_586_MOESM8_ESM.xlsx-gene_by_patient-Unnamed_1337
Caption: different sizes of differentially expressed genes for different patients (Fig. 4a and Additional file **8**)  Additional file 8: Table S7. IDASeq analysis
Genes (6): COX7A2L, FHIP2A, TENM2, MAGI2, SNX29, FMN2

Column: 12920_2019_586_MOESM8_ESM.xlsx-gene_by_patient-Unnamed_1338
Caption: different sizes of differentially expressed genes for different patients (Fig. 4a and Additional file **8**)  Additional file 8: Table S7. IDASeq analysis
Genes (6): JAZF1, GPR137B, CYB5R4, KDM4B, IGF2BP1, GRIA1

Column: 12920_2019_586_MOESM8_ESM.xlsx-gene_by_patient-Unnamed_1339
Caption: different sizes of differentially expressed genes for different patients (Fig. 4a and Additional file **8**)  Additional file 8: Table S7. IDASeq analysis
Genes (6): GNG7, CACNB3, PLEKHH3, CFHR4, PLGLB2, NMNAT3

Column: 12920_2019_586_MOESM8_ESM.xlsx-gene_by_patient-Unnamed_1340
Caption: different sizes of differentially expressed genes for different patients (Fig. 4a and Additional file **8**)  Additional file 8: Table S7. IDASeq analysis
Genes (6): KIF18A, LILRB2, MGST1, ASGR1, TRAM1L1, GIT1

Column: 12920_2019_586_MOESM8_ESM.xlsx-gene_by_patient-Unnamed_1341
Caption: different sizes of differentially expressed genes for different patients (Fig. 4a and Additional file **8**)  Additional file 8: Table S7. IDASeq analysis
Genes (6): VEZT, DTHD1, EIPR1, CELF2, HES6, SERPINB1

Column: 12920_2019_586_MOESM8_ESM.xlsx-gene_by_patient-Unnamed_1342
Caption: different sizes of differentially expressed genes for different patients (Fig. 4a and Additional file **8**)  Additional file 8: Table S7. IDASeq analysis
Genes (6): ZYG11A, RNF145, SLC26A6, GPRC5C, IGSF9B, HASPIN

Column: 12920_2019_586_MOESM8_ESM.xlsx-gene_by_patient-Unnamed_1343
Caption: different sizes of differentially expressed genes for different patients (Fig. 4a and Additional file **8**)  Additional file 8: Table S7. IDASeq analysis
Genes (6): ATXN10, BNIP5, AADAT, PAXX, DHX58, SPIC

Column: 12920_2019_586_MOESM8_ESM.xlsx-gene_by_patient-Unnamed_1344
Caption: different sizes of differentially expressed genes for different patients (Fig. 4a and Additional file **8**)  Additional file 8: Table S7. IDASeq analysis
Genes (6): SEC22C, USP13, PMS1, AKAP7, EFNA5, PECR

Column: 12920_2019_586_MOESM8_ESM.xlsx-gene_by_patient-Unnamed_1345
Caption: different sizes of differentially expressed genes for different patients (Fig. 4a and Additional file **8**)  Additional file 8: Table S7. IDASeq analysis
Genes (6): SPC24, CPT2, JAM3, RHCG, MIPEP, CLPTM1

Column: 12920_2019_586_MOESM8_ESM.xlsx-gene_by_patient-Unnamed_1346
Caption: different sizes of differentially expressed genes for different patients (Fig. 4a and Additional file **8**)  Additional file 8: Table S7. IDASeq analysis
Genes (6): KIAA0319, PAGE2B, BCL2L10, OGFR, HSDL1, JMY

Column: 12920_2019_586_MOESM8_ESM.xlsx-gene_by_patient-Unnamed_1347
Caption: different sizes of differentially expressed genes for different patients (Fig. 4a and Additional file **8**)  Additional file 8: Table S7. IDASeq analysis
Genes (6): HNRNPD, CPOX, MIEN1, MUC12, SYNGR1, CLEC14A

Column: 12920_2019_586_MOESM8_ESM.xlsx-gene_by_patient-Unnamed_1348
Caption: different sizes of differentially expressed genes for different patients (Fig. 4a and Additional file **8**)  Additional file 8: Table S7. IDASeq analysis
Genes (6): ANXA6, MMP3, MFSD6, ZFP14, LAIR1, PLD3

Column: 12920_2019_586_MOESM8_ESM.xlsx-gene_by_patient-Unnamed_1349
Caption: different sizes of differentially expressed genes for different patients (Fig. 4a and Additional file **8**)  Additional file 8: Table S7. IDASeq analysis
Genes (5): NSUN3, TMEM132B, UNC13A, PDE2A, CDK5

Column: 12920_2019_586_MOESM8_ESM.xlsx-gene_by_patient-Unnamed_1350
Caption: different sizes of differentially expressed genes for different patients (Fig. 4a and Additional file **8**)  Additional file 8: Table S7. IDASeq analysis
Genes (6): ARPIN, FAM133A, MAK, PCDHA6, NPC1, CDIN1

Column: 12920_2019_586_MOESM8_ESM.xlsx-gene_by_patient-Unnamed_1351
Caption: different sizes of differentially expressed genes for different patients (Fig. 4a and Additional file **8**)  Additional file 8: Table S7. IDASeq analysis
Genes (6): CNTNAP3B, STK17A, NOL8, C1RL, CCL2, TTC23

Column: 12920_2019_586_MOESM8_ESM.xlsx-gene_by_patient-Unnamed_1352
Caption: different sizes of differentially expressed genes for different patients (Fig. 4a and Additional file **8**)  Additional file 8: Table S7. IDASeq analysis
Genes (6): NOTCH1, ARSB, TGS1, IP6K2, TLR6, NKAP

Column: 12920_2019_586_MOESM8_ESM.xlsx-gene_by_patient-Unnamed_1354
Caption: different sizes of differentially expressed genes for different patients (Fig. 4a and Additional file **8**)  Additional file 8: Table S7. IDASeq analysis
Genes (6): LILRB5, KCTD9, LCA5, MAD2L2, PXN, PARVG

Column: 12920_2019_586_MOESM8_ESM.xlsx-gene_by_patient-Unnamed_1355
Caption: different sizes of differentially expressed genes for different patients (Fig. 4a and Additional file **8**)  Additional file 8: Table S7. IDASeq analysis
Genes (6): DSG2, DEPDC7, CHST3, HMCN2, GBP6, LTF

Column: 12920_2019_586_MOESM8_ESM.xlsx-gene_by_patient-Unnamed_1356
Caption: different sizes of differentially expressed genes for different patients (Fig. 4a and Additional file **8**)  Additional file 8: Table S7. IDASeq analysis
Genes (6): ELOC, AARS1, GCH1, FZD7, SIPA1L3, SSPN

Column: 12920_2019_586_MOESM8_ESM.xlsx-gene_by_patient-Unnamed_1357
Caption: different sizes of differentially expressed genes for different patients (Fig. 4a and Additional file **8**)  Additional file 8: Table S7. IDASeq analysis
Genes (6): APOL3, PCDHGA1, SYT7, TCN1, GLIS3, MIPEP

Column: 12920_2019_586_MOESM8_ESM.xlsx-gene_by_patient-Unnamed_1358
Caption: different sizes of differentially expressed genes for different patients (Fig. 4a and Additional file **8**)  Additional file 8: Table S7. IDASeq analysis
Genes (5): TRIM40, MX1, STAB1, HHEX, ATP6V1E1

Column: 12920_2019_586_MOESM8_ESM.xlsx-gene_by_patient-Unnamed_1359
Caption: different sizes of differentially expressed genes for different patients (Fig. 4a and Additional file **8**)  Additional file 8: Table S7. IDASeq analysis
Genes (6): THTPA, CHAC1, SNAP47, CDC42EP1, BSND, TYRP1

Column: 12920_2019_586_MOESM8_ESM.xlsx-gene_by_patient-Unnamed_1360
Caption: different sizes of differentially expressed genes for different patients (Fig. 4a and Additional file **8**)  Additional file 8: Table S7. IDASeq analysis
Genes (6): COX4I1, SPATA20, TSSC4, RNASE2, ZBTB18, CYTH2

Column: 12920_2019_586_MOESM8_ESM.xlsx-gene_by_patient-Unnamed_1361
Caption: different sizes of differentially expressed genes for different patients (Fig. 4a and Additional file **8**)  Additional file 8: Table S7. IDASeq analysis
Genes (6): ACP3, SLBP, RBP2, TOR3A, GRIN2B, KIF15

Column: 12920_2019_586_MOESM8_ESM.xlsx-gene_by_patient-Unnamed_1362
Caption: different sizes of differentially expressed genes for different patients (Fig. 4a and Additional file **8**)  Additional file 8: Table S7. IDASeq analysis
Genes (6): SLC2A12, HEBP1, TSPYL2, INMT, TNFSF10, UTS2

Column: 12920_2019_586_MOESM8_ESM.xlsx-gene_by_patient-Unnamed_1363
Caption: different sizes of differentially expressed genes for different patients (Fig. 4a and Additional file **8**)  Additional file 8: Table S7. IDASeq analysis
Genes (6): ADAMTS9, HEPACAM2, SLC7A5, IL10RA, PAAF1, CDH19

Column: 12920_2019_586_MOESM8_ESM.xlsx-gene_by_patient-Unnamed_1364
Caption: different sizes of differentially expressed genes for different patients (Fig. 4a and Additional file **8**)  Additional file 8: Table S7. IDASeq analysis
Genes (6): WFIKKN1, GPANK1, PGRMC1, NHSL2, RBP7, ELL

Column: 12920_2019_586_MOESM8_ESM.xlsx-gene_by_patient-Unnamed_1365
Caption: different sizes of differentially expressed genes for different patients (Fig. 4a and Additional file **8**)  Additional file 8: Table S7. IDASeq analysis
Genes (6): ZBED8, NUAK2, KREMEN1, DEPTOR, NCEH1, SMARCA1

Column: 12920_2019_586_MOESM8_ESM.xlsx-gene_by_patient-Unnamed_1366
Caption: different sizes of differentially expressed genes for different patients (Fig. 4a and Additional file **8**)  Additional file 8: Table S7. IDASeq analysis
Genes (6): OSR2, CTAGE1, TTN, CABLES1, RAC3, APLP1
